Paper: PMC12031879
Gene lists read by software from the paper's tables and supplementary files (Rummagene). Names were converted to human gene symbols, whatever the organism studied; row order is not kept.

Column: CTS-18-e70239.nxml-TABLE_1-Gene; CTS-18-e70239-s001.docx-0-Unnamed_0
Genes (5): ADRA2C, ADRB1, GRK5, ADRB2, GRK4
